Paper: PMC12538459
Gene lists read by software from the paper's tables and supplementary files (Rummagene). Names were converted to human gene symbols, whatever the organism studied; row order is not kept.

Column: mmc1.docx-2-Gene_name
Genes (7): CREB1, BDNF, GAPDH, TLR4, GPX4, IL6, NLRP3
